Source: Rummagene, which extracts columns of genes from supplementary tables. Genes are given as human symbols even where the study used another organism, and not in the table's order.

Genes (24): ANKRD1 ANXA3 AREG CAPN2 CD44 CDKN2B CXCL9 EMP1 ENC1 FHL2 GPRC5A HBEGF HKDC1 IGFBP3 MYOF PALMD PCDH7 SEMA3E SERINC2 SLC30A4 SLPI THBS1 THSD4 TINAGL1
Column: 41467_2025_57616_MOESM1_ESM.pdf-0-LIF

Genes (24): ARL4C CDH17 CXCL5 FBLIM1 FGD3 FLNA FOSL1 IGDCC4 INPP4B ITGA2 ITGA3 JAG1 MTCL1 NBL1 NPDC1 QPCT SLC48A1 SLC4A11 SPP1 SYTL5 TNFRSF12A TPM1 TSPAN2 WDR1
Column: 41467_2025_57616_MOESM1_ESM.pdf-0-ITGAV

Genes (24): ABHD2 BMP8B CBARP CCND1 CD151 CPE DDIT4L DUSP4 ELOVL7 FADS3 GALNT1 GLS IER3 IQGAP1 LGALS3 PANX1 PLCD3 RAB31 RAP2B S100A6 SNTB2 SRXN1 TAGLN2 TANC1
Column: 41467_2025_57616_MOESM1_ESM.pdf-0-OSBPL3

Genes (24): ANGPTL4 ASAH1 CADM1 CD9 CXCL3 DNAJC10 EPHA2 EZR GBP2 ITPR3 KIF5C KRT18 LTB MYL12A PAM PAWR PDP1 PPFIBP1 RHBDF1 SH3BGRL3 SYNJ2 TGFBR2 TRIM35 VIM
Column: 41467_2025_57616_MOESM1_ESM.pdf-0-IFNGR1

Paper: PMC11953480
